Gene lists read by software from the paper's tables and supplementary files (Rummagene). Names were converted to human gene symbols, whatever the organism studied; row order is not kept.

Genes (144): GSTO2 TFF3 AHRR MYH11 PPP6R1 RIN3 HNRNPA0 ALDH1A3 A2M PTEN GSTCD PPP1R3C AKR1A1 RARB SLIT2 CYP2B6 COL1A1 PRDX3 LGALS3 MMP14 S100A9 TET2 SERPINA1 SOD1 PLAAT5 CYP1A2 EPHX1 TJP1 KRT4 CP AGER TXNRD1 CDH1 IL1B FAM13A TALDO1 SPP1 CAT CXCL1 CCN1 MUC1 NFE2L2 GPX1 TGFB1 FOS PON1 CEMIP2 BMPR2 CCL8 HTR4 IL6 GDF10 SOX5 CCN2 KEAP1 MGST2 MTCL1 GSTP1 CHRNA3 VIM KCNE2 TEK TTC3 NQO1 SFTPA1 PLN GPX2 EDNRB MMP1 CXCL8 EEFSEC HHIP CHRNA5 PRDX1 TEP1 AGBL1 TNS1 CYP2A6 VHL GSTO1 ADGRG6 EGLN2 SFTPD BDH2 CLDN10 FOXE1 GPX3 AKR1B1 MUC13 DSP CYP1B1 GCLC AKR1B10 IL1RN SMPD3 IREB2 AKR1C2 DUOX2 GSTK1 SOD3 SRPX2 THSD4 ADAM19 CX3CL1 TXN AKR1C1 MMP12 APOD CCL2 HMOX1 GSTM3 CYP4Z1 BNIP3 CD9 SOSTDC1 GSTA4 MAF PDGFRA EGR1 MGST1 TAF5L FGF1 SERPINE2 CCDC87 TGFB2 ARMC2 AKR1C3 GCLM KDR PID1 CYP1A1 LMNB1 CFDP1 KIF1B ADAMTS4 FN1 SGF29 G6PD DBP CKB GSTM2 BICD1 CYP4F3 CHRNA7
Column: 204_2021_3008_MOESM4_ESM.xlsx-Genes_associated_with_COPD-Gene_ID
Caption: Supplementary file4 (XLSX 28 KB)

Genes (145): SERPINA1 SMPD3 PID1 CCN1 PRDX3 AGER MAF CHRNA3 TALDO1 TXN BMPR2 EGR1 GDF10 PRDX1 TEK GPX1 DBP AKR1B1 KDR SGF29 IL1B CCL8 MMP14 MTCL1 HTR4 CHRNA7 GSTA4 MGST1 FAM13A FOS TEP1 MMP1 KRT4 TGFB2 S100A9 TJP1 SOD3 DUOX2 EEFSEC TFF3 PON1 CEMIP2 CP LGALS3 GSTCD ADAM19 TNS1 CYP1B1 PLAAT5 CFDP1 TXNRD1 AKR1C1 PLN PPP1R3C VHL LMNB1 CXCL1 CYP2B6 AKR1B10 AKR1C2 EGLN2 CYP4Z1 IL1RN GSTT1 CDH1 GPX2 EPHX1 CKB KEAP1 GCLC GSTO1 A2M AGBL1 MMP12 CX3CL1 SRPX2 CXCL8 GPX3 GSTO2 CYP1A2 AKR1A1 ARMC2 SFTPD ADGRG6 FN1 TTC3 GSTK1 VIM PTEN AKR1C3 HNRNPA0 HMOX1 ALDH1A3 FGF1 GSTM3 CHRNA5 SOSTDC1 IREB2 CCN2 CAT RARB COL1A1 CYP2A6 HHIP ADAMTS4 MUC13 SPP1 KCNE2 CCL2 GSTM2 MYH11 GSTP1 SOX5 PPP6R1 PDGFRA SOD1 RIN3 CD9 DSP CYP1A1 KIF1B TAF5L BDH2 NQO1 MGST2 BNIP3 FOXE1 TET2 SOD2 SERPINE2 CLDN10 APOD MUC1 NFE2L2 SFTPA1 CYP4F3 G6PD TGFB1 IL6 AHRR SLIT2 THSD4 EDNRB BICD1 GCLM
Column: 204_2021_3008_MOESM4_ESM.xlsx-Genes_associated_with_COPD-GeneName
Caption: Supplementary file4 (XLSX 28 KB)

Genes (409): ACE2 GALNT5 CACNG4 S100A7 ENTPD8 VSIR PLEKHG1 CAPNS2 IER5 RUNX3 MFGE8 PSAPL1 THBD DSC2 ABCC3 WFS1 LONRF2 RHCG OXCT1 ADGRL3 RAB11FIP1 CGNL1 ARSI SLC37A2 NLRC3 ANOS1 SLC32A1 TTC28 CXCL17 MSRB3 LDHD TOX3 BMF SPRY1 HAPLN3 TP53I3 DEPP1 RAB37 FAIM2 PROM2 CYP2B6 SLC5A5 SPRR3 LGALS9B NTN4 BST1 INSIG1 DPYSL2 CWH43 ANXA10 DPYSL3 VGLL1 RBM38 MAN1A1 HEY1 COMP HMCN1 SACK1A WFDC6 S100A16 MX2 TFF3 HLF CLDN3 CDC42EP1 PSCA MRTFB SOX5 FHL1 HOMER3 KRT23 DPYSL4 TRO GNG4 CLCA4 KRT4 SLC7A2 FOXD2 CDR2L C2CD4B NKX3-1 IFIT1 ZC2HC1A SPINK5 LHFPL2 LTBP1 IL1RN TNNT3 ST6GAL1 NSG1 A2ML1 SERPINB2 CERS3 IL33 ATP10A CFTR TNC CACNA2D1 TOM1L2 SAT1 ATP6V1B1 NOS2 BID ABLIM3 SAA2 LRRC36 RNF128 SLIT3 SLC23A1 MMP14 LYPD6B SCGB1A1 SDK1 DCLK1 MRC2 AQP3 TREM2 AQP10 NIBAN1 CREG2 S100A2 ATP2A3 MMP13 TRIM16 XBP1 TCF4 BMP1 FDFT1 IFI6 SCEL S100A8 ADH1C CDH11 IRX3 PGLYRP4 TNFRSF18 LSP1 CLDN25 MAPK15 GCNT3 DMRT3 KRT16 IDO1 GABRB2 GSTA1 TMEM220 PLAU SPRR2D SNCAIP NID1 FAM171A1 RHOV CNGA1 SPTBN1 KRT13 MMP1 NR1D1 GDA SAMD9 TSPAN8 BCL11A BCAT1 MX1 CP SERPINB13 ADGRE2 FMO3 FADS1 DAPK1 APOD KLK7 POSTN KIF26B MREG SPNS2 KIAA0513 CD55 KRT14 ZYX LGALS9C RIMS1 MATN2 BEND5 HCLS1 LRP1 SERPINB3 ADGRV1 LAMA4 TUBB6 GAS7 GALM LAD1 TMCC3 CSTA S100A11 C1orf116 TMSB4X CARD10 ATP10B TENM2 PDXK SERPINB5 IFI27 INAVA SORL1 ID3 COL17A1 CYP26B1 SMPD3 EPPIN ALDH1A3 SYT8 SMARCD3 TINAGL1 PLA2G3 LRATD1 SMIM31 CTTNBP2 LYPD2 KCP PGLYRP3 CSK METRNL PTN LYPD3 GRP ICAM5 SERPINF1 LYZ SLC22A17 OR2I1 SORBS2 HUNK SEC14L3 PLS3 NECTIN1 GATA3 SOWAHB ITLN1 RAMP1 SPRR1B ENPEP COXFA4L3 HPGD CYP1B1 SERPINE1 ITGA5 KCNJ16 TTC9 CPM PLEKHA5 FCGRT GJB2 SLC15A1 RFLNB TIMP2 NFIX PROSER2 SELENOM ARRDC4 SLC16A1 AQP5 AZGP1 DSG2 S100A10 SNCA ICAM1 LYPD6 NTN1 STXBP6 CLDN4 AR NCCRP1 PTGFR SYT7 PLA2G10 NIPAL4 MBOAT2 TACSTD2 SLC7A5 MSMO1 MMP9 IGFBP5 PTGS1 MYEOV ZDHHC2 GRM4 BARX2 LPAR3 MLXIPL FMO5 IVL ALOX15B PADI1 SLC5A1 IL20RB ABCA1 TSPAN11 FABP5 MN1 ANK1 CRYBG2 TSPAN19 PTGER4 FADS2 DSC3 NRARP PCDHAC2 S100A9 ALPK3 SLC9A4 PTGS2 ULBP2 VNN2 NDRG1 NTS LDLR DUSP2 KIF1A MDGA1 TENT5C MAP2K6 S100P FOXL1 GABRP TM4SF1 ID1 CST6 AKR1B10 ZBTB10 RNASE1 ACKR2 NETO2 LRIG1 ARSJ MUC5B MACC1 DUOX2 LRRC4 SLC39A2 JUP BAIAP3 CDH22 SOBP B3GNT8 ELAPOR1 MMP2 PTAFR SLC4A4 CERS4 H2BC12 GDPD5 GPR153 MMP7 B4GALNT3 ABO FREM2 SLC31A1 ABCC9 AGPAT4 SFN NLGN4X MAPK8IP2 PHLDA1 ALDH1A1 CCDC80 LMO4 GPR15LG PLAUR CDKN2C SPRR2A PRKAA2 PKP1 TNFAIP3 ADA NMU ADM FERMT2 KRT6A TMSB10 MMP10 CDKN1A CHL1 CDK14 FMOD CAV1 CCDC8 KCNE3 STRA6 SOCS2 GJB6 SLC22A3 MCF2L ADAM28 PRR15L SORCS2 GPR87 GSTA2 AMOTL1 ARK2N BPIFB2 HSPB1 FSCN1 ADCY2 ELK3 TMEM229B ACSL4 CRABP2 SCN9A
Column: 204_2021_3008_MOESM3_ESM.xlsx-PT20-Gene_ID
Caption: Supplementary file3 (XLSX 10083 KB)

Genes (409): PTGS1 KRT23 KIAA0513 IER5 GALM SERPINF1 COXFA4L3 LYPD2 HCLS1 CFTR LRRC4 PKP1 SPRR3 IRX3 LMO4 NR1D1 HEY1 LGALS9B SNCA KRT6A HPGD CYP2B6 CLDN4 RIMS1 ATP2A3 FMO5 S100P ID1 BAIAP3 PTGS2 ICAM1 ARK2N METRNL SYT8 ADGRE2 LPAR3 MMP28 SPRR1B BID TRIM16 ZBTB10 STXBP6 H2BC12 GCNT3 SLC22A3 TMSB4X PROSER2 ADM CDKN2C DCLK1 OR2I1 NSG1 CLDN25 AQP3 C1orf116 ABO APOD VSIR KRT14 NDRG1 PTN MMP13 WFS1 NTN1 CCDC8 RFLNB PSCA ACSL4 ARSI FAM171A1 VGLL1 TSPAN11 ELK3 TOM1L2 PLA2G10 ABLIM3 RAB11FIP1 FREM2 S100A9 CCDC80 CERS3 MAPK15 IL20RB GAS7 NCCRP1 TENT5C NTN4 NLGN4X CDC42EP1 ZDHHC2 ABCA1 MMP10 NLRC3 CAV1 PLEKHG1 GABRB2 DPYSL3 LONRF2 SNCAIP SPTBN1 EPPIN MRC2 ENTPD8 IFI6 CSTA MBOAT2 PLAU MAN1A1 SOCS2 CRYBG2 CP CD55 AMOTL1 TM4SF1 CDR2L FOXL1 RBM38 CST6 PSAPL1 PCDH20 NFIX HSPB1 ABCC9 ENPEP C2CD4B KIF26B TREM2 CWH43 FAIM2 PTGER4 LRRC36 MACC1 DSC2 SLC37A2 SLC23A1 PCDHAC2 TMCC3 SOWAHB MDGA1 SPINK5 FCGRT SPRY1 TP53I3 CDKN1A DUOX2 FHL1 ACE2 CDH11 BCAT1 NTS IDO1 NOS2 RNASE1 KLK7 TTC9 TINAGL1 VNN2 ATP6V1B1 TTC28 SLC31A1 ANXA10 ID3 STRA6 A2ML1 GPR153 INAVA NID1 LGALS9C S100A2 MYEOV GALNT5 SDK1 ALDH1A1 ADGRV1 LAMA4 KRT16 ARSJ CNGA1 PHLDA1 ADCY2 HLF AQP10 TFF3 MX1 PRKAA2 SLC15A1 SCEL TIMP2 ALPK3 BEND5 MSRB3 CDK14 MMP9 ITGA5 CDH22 SLC7A2 FADS1 TSPAN8 DUSP2 ADA COL17A1 SACK1A MFGE8 IFIT1 IL33 S100A8 SERPINB13 SMARCD3 KRT13 GPR15LG LAD1 IL1RN SLIT3 SOX5 TNFAIP3 MATN2 SCGB1A1 PROM2 CAPNS2 RNF128 CXCL17 POSTN B3GNT8 DAPK1 SFN SAA2 NETO2 TMEM220 SPRR2A DPYSL4 PADI1 SCN9A RAB37 NKX3-1 SLC7A5 SLC4A4 TOX3 GPR87 ZYX PGLYRP4 CLDN3 BPIFB2 ST6GAL1 CARD10 BST1 NMU CTTNBP2 MMP14 GDPD5 HUNK MUC5B TACSTD2 ICAM5 MCF2L KIF1A FDFT1 SERPINB3 LDHD LYPD6B RHOV PRR15L SORCS2 SAMD9 BMF TUBB6 MAP2K6 TSPAN19 SERPINE1 CYP1B1 GABRP LHFPL2 CGNL1 FADS2 ABCC3 ADAM28 INSIG1 DSC3 RAMP1 MMP7 KCNJ16 ITLN1 NRARP GATA3 JUP TMSB10 IFI27 GDA TENM2 ADGRL3 DEPP1 SPRR2D MSMO1 MREG XBP1 CACNA2D1 AR SLC5A1 AGPAT4 GJB2 SLC32A1 SORBS2 MLXIPL GSTA2 MMP2 S100A7 AQP5 FMO3 DMRT3 ALDH1A3 SLC9A4 GRM4 TNNT3 ZC2HC1A MAPK8IP2 PLEKHA5 SERPINB5 PLA2G3 S100A10 CERS4 MRTFB TMEM229B PGLYRP3 GNG4 CREG2 CSK NECTIN1 MN1 ELAPOR1 PLS3 KCP BMP1 LYZ KCNE3 IGFBP5 MX2 RUNX3 CPM SMPD3 SAT1 GSTA1 LYPD3 NIPAL4 LYPD6 CACNG4 FMOD LRP1 ANOS1 PTAFR CYP26B1 FERMT2 DPYSL2 S100A16 COMP LDLR BCL11A FOXD2 PDXK FABP5 SELENOM IVL ATP10A SORL1 GRP THBD HOMER3 CHL1 LSP1 ULBP2 KRT4 NIBAN1 OXCT1 RHCG SLC22A17 GJB6 CLCA4 TNFRSF18 SERPINB2 LRIG1 SPNS2 BARX2 SEC14L3 PLAUR SYT7 LTBP1 B4GALNT3 HMCN1 AKR1B10 ARRDC4 SOBP ALOX15B ANK1 S100A11 TNC TRO FSCN1 PTGFR DSG2 ADH1C TCF4 LRATD1 HAPLN3 SLC5A5 SLC39A2 CRABP2 WFDC6 AZGP1 MMP1 ATP10B SLC16A1
Column: 204_2021_3008_MOESM3_ESM.xlsx-PT20-GeneName
Caption: Supplementary file3 (XLSX 10083 KB)

Paper: PMC8113308
